Paper: PMC7398277
Gene lists read by software from the paper's tables and supplementary files (Rummagene). Names were converted to human gene symbols, whatever the organism studied; row order is not kept.

Column: 41586_2020_2023_MOESM3_ESM.xlsx-Supplementary_table_3-Supplementary_Table_3_Factors_in_Extended_Data_heatmaps
Caption: of the ENCODE project, composed of 92 traditional ChIP–seq experiments with factor-specific antibodies and **1**  This file contains Supplementary Tables 1-6
Genes (178): USF1 NR2F1 TBL1XR1 CIZ1 HBP1 RCOR2 ESRRA MAX NR2F2 CEBPG KAT8 ZNF792 CEBPA TFDP1 TEAD4 KAT7 KDM6A KLF9 MYC ZNF274 SP2 JUN KDM3A TFAP4 HNF4A KLF16 CUX1 ZNF384 GATA4 MAFK ATF4 ZNF580 DNMT3B ARID3A YY1 FOS SRF ZNF281 GATAD2A TCF7 RAD21 TGIF2 MIER3 KMT2B NRF1 HDAC2 MAFF KDM2A SUZ12 SIN3A ERF ZNF331 CHD2 KLF11 NFE2L2 HMGXB4 CREM TEAD3 HHEX ZNF189 SP5 ETV4 TFE3 RFX5 KDM1A CEBPB RING1 ZKSCAN8 RCOR1 HMG20A ZNF12 SP1 ZC3H4 CTCF ZMYM3 ZBTB21 THAP11 ZNF335 EZH2 ZBTB26 TUT4 SIN3B MXD4 SOX5 DRAP1 ZNF644 RFXANK SREBF1 BHLHE40 CBX5 HNF1A MTA1 ZBTB7A RXRA IRF3 BACH1 MIER2 PRDM10 FOXA1 GATAD1 NR2F6 TCF25 UBP1 MBD4 PBX2 KLF10 POLR2A ARID4B CREB1 PROX1 MXI1 ATF3 FOSL2 HMGXB3 ZFP64 ZBTB33 ZEB1 HSF1 CBX1 HCFC1 REST ATF1 KAT2B SSRP1 USF2 NR2C2 RERE NCOA2 SOX13 SMC3 RARA ZNF219 TAF1 GMEB2 FOXA2 HNF4G HOMEZ GABPA ZGPAT BRCA1 NFIC SAP130 HLF CEBPD BRD4 ZNF143 ASH2L ARID5B MYBL2 DMAP1 JUND BCL6 ELF3 THRB FOXP1 EP300 CEBPZ MAZ ZHX2 NFYC NFIL3 TBP ZSCAN9 FOXK1 ZNF48 ZNF652 SLC30A9 FOXA3 ZNF3 MLX NR1H2 BMI1 NR3C1 TEAD1 TCF7L2 TCF12 RUVBL1 FOXO1

Column: 41586_2020_2023_MOESM3_ESM.xlsx-Supplementary_table_3-Unnamed_1
Caption: of the ENCODE project, composed of 92 traditional ChIP–seq experiments with factor-specific antibodies and **1**  This file contains Supplementary Tables 1-6
Genes (180): SIN3B KLF16 ATF4 KMT2B JUN GATA4 HOMEZ BRD4 ZFP64 KDM6A ZNF143 ZMYM3 JUND CEBPB NR2C2 FOSL2 SP2 TEAD1 CTCF MAZ RAD21 ZNF580 RUVBL1 ZHX2 GMEB2 ZC3H4 GATAD2A TCF12 SP1 FOXA2 SREBF1 TFDP1 NFIL3 TFE3 BRCA1 ZNF335 ZNF3 ZBTB26 CIZ1 NFE2L2 TCF7L2 NFYC YY1 POLR2A SOX5 MXI1 DRAP1 NFIC SP5 RXRA KDM3A KLF9 TGIF2 THRB CHD2 ERF MAX MIXL1 TBP SIN3A ARID5B ESRRA FOXP1 NR2F6 TCF7 ATF3 EP300 NRF1 REST HMGXB3 ASH2L RFXANK ZBTB33 SRF CREB1 MAFF HNF1A TFAP4 ZNF644 NR2F2 ZKSCAN8 ETV4 HSF1 MTA1 CUX1 THAP11 EZH2 PRDM10 TEAD4 PBX2 ATF1 ARID3A CEBPZ FOXO1 CBX1 DNMT3B MXD4 KAT7 CREM BHLHE40 USF2 BMI1 HCFC1 ZBTB7A ZNF189 FOXA3 HBP1 CEBPG HDAC2 ARID4B TEAD3 GABPA ZNF48 SUZ12 NR3C1 HNF4G RERE MLX KLF10 CEBPA TUT4 UBP1 ZEB1 CBX5 RARA RXRB TAF1 RFX5 ZGPAT RING1 FOS MIER3 NR1H2 MIER2 USF1 ZNF792 SOX13 NCOA2 KLF11 SMC3 RCOR1 IRF3 MBD4 KAT8 NR2F1 HMG20A PROX1 HHEX MYBL2 ZNF281 SAP130 MYC HMGXB4 KAT2B GATAD1 BACH1 ZSCAN9 RCOR2 SLC30A9 ZNF274 FOXA1 KDM1A HLF CEBPD ELF3 TBL1XR1 ZNF12 ZNF331 ZNF652 SSRP1 ZNF511 KDM2A MAFK ZBTB21 HNF4A DMAP1 ZNF219 ZNF384 TCF25 FOXK1

Column: 41586_2020_2023_MOESM3_ESM.xlsx-Supplementary_table_4-Unnamed_12
Caption: of the ENCODE project, composed of 92 traditional ChIP–seq experiments with factor-specific antibodies and **1**  This file contains Supplementary Tables 1-6
Genes (159): RERE NR2F6 NRF1 ZNF189 TFE3 HMG20B ZBTB7A ZNF652 HNF4A RFX3 GATA4 ESRRA TFAP4 ZEB1 ZNF544 ZBTB21 SP2 CREB1 TCF7 SMAD4 SP5 ZFP1 NCOA2 TEAD4 ZNF511 RCOR1 ZNF219 NPAS2 ZKSCAN8 IRF3 ZNF3 SLC30A9 HOMEZ THRA ZBTB26 MLX FOXA3 MIXL1 GATAD2A KLF10 USF1 FOS ZHX2 RAD21 ZNF644 ARID4B ZSCAN29 HNF1A GABPA ATF1 FOXK1 GATAD1 RFX5 ZFP64 DRAP1 GMEB2 KLF6 REST NR2F1 HMG20A TGIF2 THRB KLF16 MBD1 USF2 ZNF143 JUN MXD4 MXI1 NFE2L2 PBX2 FOXA2 PROX1 NR2F2 ZGPAT PPARG ZSCAN9 E2F7 KLF9 BHLHE40 ZNF792 NFIA MAFF THAP11 TEAD3 NR1H2 ZNF580 HNF4G NFIC ZNF334 NFIL3 SIX4 TUT4 ARID5B CEBPB ZNF281 MAX CREM CEBPD TCF7L2 MXD3 GABPB1 HMGXB4 ZNF335 MAFK RFXANK ZNF48 YY1 ZHX3 BACH1 HBP1 PRDM10 ARID3A SOX5 ZNF12 CEBPA ATF3 ETV4 ZMYM3 UBP1 MAZ FOSL2 RCOR2 SREBF1 ELF3 RXRB MYBL2 SOX13 CUX1 ERF ZNF384 NR2C2 TFDP1 ZBTB33 FOXA1 SRF MYC HSF1 ZNF331 TEAD1 ZNF7 HLF SP1 TCF25 MTA1 BCL6 DNMT3B FOXO1 RREB1 JUND ATF4 KLF11 RARA FOXP1 CTCF RXRA CEBPG MBD4 NFYC

Column: 41586_2020_2023_MOESM3_ESM.xlsx-Supplementary_table_4-Unnamed_13
Caption: of the ENCODE project, composed of 92 traditional ChIP–seq experiments with factor-specific antibodies and **1**  This file contains Supplementary Tables 1-6
Genes (133): CEBPB BRCA1 TFDP1 TFCP2 NFIB HLF NR2F6 ELF1 FOSL2 FOXP4 TGIF2 NFYC FOXA2 MEIS2 SREBF1 HNF4G FOXM1 RARB SRF HOXA11 BCL6 PPARG PLAG1 KLF9 HSF1 FOXB2 CUX1 ZNF652 MAFF RFX3 MAX ESR1 THRB SOX9 FOS TEAD1 TEAD3 E2F4 ELF3 JUND MAFK GATA2 TCF7L2 BACH1 SMARCC2 PBX3 JUNB ZBTB6 NR1H2 CDX4 BHLHE40 IRF4 FOXK2 SMAD4 NPAS1 NHLH2 CREB5 RXRA MYC FOXE3 NFE2L2 GFI1 RUNX1 RFX5 UBP1 FOXP1 ATF1 NFIL3 FOXA1 NR4A3 CREB1 USF2 SP7 ZBTB18 ZBTB33 RORA ETV4 SP5 HNF1A ZBTB7A YY1 IRX4 CEBPA RFX6 ZEB1 NFIA REST JUN CEBPZ SP1 GABPA TBX5 GATA4 MAZ NFYB POU2F1 USF1 FOXS1 CTCF NR2F1 NRF1 GATA1 CEBPG AHRR MXI1 SOX13 PPARA THRA TBP ARID3A NR2C2 NR6A1 TFE3 ATF4 SP2 RARA FOSB SP4 ATF3 ZNF281 ETS1 ZNF143 MEIS3 NFYA NR3C1 SMAD3 NR2F2 CEBPD TFAP4 ESRRA FOXD4L6 HNF4A PAX5
